Paper: PMC6256124
Gene lists read by software from the paper's tables and supplementary files (Rummagene). Names were converted to human gene symbols, whatever the organism studied; row order is not kept.

Column: fonc-08-00538.nxml--Gene
Caption: was obtained with an RNeasy Mini Kit (Qiagen Sciences, Valencia, CA). Reverse transcription of **1**  Primer sequences used for quantitative real-time polymerase chain reactionSIRT6CTNNB1(β-catenin)SNAILVimentinN-cadherinE-cadherinMMP9MMP2GAPDH
Genes (6): CTNNB1, GAPDH, MMP2, MMP9, SIRT6, SNAI1
